Source: Rummagene, which extracts columns of genes from supplementary tables. Genes are given as human symbols even where the study used another organism, and not in the table's order.

Genes (7): BAG6, C6orf47, CLIC1, GPANK1, MSH5, PRB3, WHR1
Column: 12863_2021_958_MOESM7_ESM.docx-0-Unnamed_12
Caption: belonging to Azizi (G1 and G8), Jneh Khotifa (G2), Richi (G5), Souri and Roussia (G**6**)  Additional file 7: Table S6. Pairwise Nei’s genetic distances between the durum wheat genetic groups based on 10 SSR markers

Paper: PMC7860204
